Paper: PMC10870615
Source: Rummagene, which extracts columns of genes from supplementary tables. Genes are given as human symbols even where the study used another organism, and not in the table's order.

Column: 12967_2024_Article_4890.nxml-Table_1-Protein
Genes (6): FAF1, UBXN1, UBXN10, UBXN2A, UBXN7, UBXN8

Column: 12967_2024_Article_4890.nxml-Table_3-GENE
Genes (7): FAF1, FAF2, UBXN1, UBXN10, UBXN2A, UBXN7, UBXN8
